Gene lists read by software from the paper's tables and supplementary files (Rummagene). Names were converted to human gene symbols, whatever the organism studied; row order is not kept.

Genes (22): RBM15B YTHDC2 YTHDF1 YTHDF3 RBMX EIF3A HNRNPC WTAP FTO METTL3 IGF2BP2 METTL16 HNRNPA2B1 LRPPRC RBM15 ZC3H13 YTHDF2 YTHDC1 ALKBH5 VIRMA FXR1 G3BP1
Column: Table1.DOCX-0-ID
Caption: Click here for additional data file

Genes (53): ACTL6A CLSPN DPYD STRN KIF20B GNAI3 PPFIBP1 COMMD2 EIF2A MRPS22 NIP7 ANO6 VPS26A PALB2 EPS8 JAG1 ATL3 PTPN14 ERGIC2 INCENP PIK3CB SMC4 NRAS IPO7 SLC5A3 B3GNT5 ARHGAP18 PAK2 SGMS2 ZDHHC5 IQGAP1 FNDC3B STK3 RAB10 TMOD3 MAP3K13 CNBP PRIM2 IL1RAP LMNB1 KPNA4 NMD3 ADAM10 RBBP8 GMPS SSR3 LSM12 SP1 PRKCI SAV1 AHNAK PDCD10 STK38L
Column: Table2.DOCX-0-ID
Caption: Click here for additional data file

Paper: PMC8762218
